Paper: PMC8981843
Gene lists read by software from the paper's tables and supplementary files (Rummagene). Names were converted to human gene symbols, whatever the organism studied; row order is not kept.

Column: 12864_2022_8463_MOESM5_ESM.xlsx-Top_Expressed_Genes-CR
Caption: C2 and CR experimental groups, 1468 DEGs identified between NSR and CR experimental groups, 191**5**  Additional file 5. Top expressed transcripts. FPKM values for the top 20 transcripts exhibiting the highest expression in each experimental group. Gene symbols are color coded to show the degree of overlap among the experimental groups. The total number of transcripts exhibiting a FPKM value over 20 for each experimental group is also shown
Genes (20): MT-CO2, RPL23A, MT-CO3, MT-ND4, NPM1, MT-ND1, RPS6, MT-CYB, RPS20, FTH1, MT-ATP6, MT-CO1, HSPA8, NUCLEOLIN, EEF1A1, MT-ND2, GAPDH, ACTB, RPSA2, RPS2

Column: 12864_2022_8463_MOESM5_ESM.xlsx-Top_Expressed_Genes-C2
Genes (20): MT-ND5, MT-ATP8, RPS6, MT-ND1, MT-CO1, ACTG1, EEF1A1, NPM1, MT-CO2, ACTB, GAPDH, RPSA2, MT-CO3, TMSB4X, MT-CYB, MT-ND2, MT-ATP6, MT-ND4, RPS2, RPS20

Column: 12864_2022_8463_MOESM5_ESM.xlsx-Top_Expressed_Genes-NSR
Genes (20): NUCLEOLIN, RPS2, RPS12, MT-CO2, NPM1, MT-ATP6, RPL23A, MT-CO1, RPS6, RPS10, RPSA2, EEF1A1, FTH1, MT-ND1, GAPDH, RPS23, RPLP1, RPS20, MT-CO3, MT-ND2

Column: 12864_2022_8463_MOESM5_ESM.xlsx-Top_Expressed_Genes-SR
Genes (20): MT-CO1, RPS2, RPSA2, MT-CYB, MT-CO2, RPS6, GAPDH, EEF1A1, MT-ND4, MT-ATP6, ACTG1, TMSB4X, RPS10, NPM1, MT-ND2, MT-ND1, MT-ATP8, MT-CO3, ACTB, RPS20
